Paper: PMC12664074
Source: Rummagene, which extracts columns of genes from supplementary tables. Genes are given as human symbols even where the study used another organism, and not in the table's order.

Column: mmc1.docx-1-Item
Genes (5): UQCRC2 ATP5F1A NDUFV1 SDHB MYH6
